Gene lists read by software from the paper's tables and supplementary files (Rummagene). Names were converted to human gene symbols, whatever the organism studied; row order is not kept.

Genes (78): ACVR1B ADAM12 AMOTL2 APC APOA1 ARC ATXN7L1 BGLAP BIRC5 BMPR2 CAPZA2 CASR CCDC85C CENPN CEP135 COX6B1 DPP8 EVI5 FOXO1 GAGE1 GATA6 GNL1 HEYL HMGB2 IBSP IL17RA KIAA1143 KIAA1958 KIF6 KLF4 LAX1 LDHA LRRC15 LZTS1 MAFB MARCKS MBNL1 MEF2C MID1 MPL MTCH2 MYC NHS NSA2 NUFIP2 PCP4L1 PCTP PEX2 PIAS4 PIP5K1A POLH PPM1E PPP2R5C RAB3GAP2 RECK RUNX2 SCYL3 SKIL SLC19A3 SLC39A6 SMAD5 SNED1 SP7 STAT6 TGFBR1 THBS2 TNPO2 TOX4 TRAF6 TRIM4 TRIM66 TTLL7 TXNIP ZNF107 ZNF468 ZNF609 ZNF805 ZNF846
Column: 41598_2025_18567_MOESM7_ESM.xlsx-Sheet1-Supplemental_Table_7_miRNET_Experiemntally_Confimred_Target_Genes

Genes (82): A1BG ACVR2B ANGPTL7 BAP1 BRD3 CDC25A CDC25C CDYL CELF1 CHML CLOCK COX6B1 CTBP2 CYP1B1 DLX5 E2F3 EIF4E ELAVL2 ELAVL4 EPHA2 EPHA7 GATA6 GNA13 H2AZ1 HDGF HNRNPAB HNRNPD HNRNPF HOXB5 HSPA4 IGF1R IPO5 KEAP1 KLF11 KLF5 LHX1 LPP MALT1 MAP4K4 MAPK14 MAPK9 MARCHF6 MCL1 MDM4 MED13 NR0B2 OGT PAPPA PEX11A PGK1 POLR3F PPARA PRKAA2 PSMD11 PTEN PTPRD QKI RASSF2 RB1 RO60 RPL12 S100A6 SEPTIN7 SFPQ SHC1 STAT4 STAT5A STK3 STXBP2 TFDP2 TGFB2 TIAM1 TM4SF1 TNFRSF10B TRAPPC2B UQCRFS1 YAP1 YME1L1 YWHAG ZEB1 ZEB2 ZMPSTE24
Column: 41598_2025_18567_MOESM7_ESM.xlsx-Sheet1-Unnamed_1

Genes (83): ADRB1 AHCY ATXN2 ATXN2L B3GALT5 BACE2 BID BLMH CAPRIN1 CD2AP CEMIP2 CHMP3 CLDN1 COL19A1 CSTF2T CYP2A7 DEPP1 DNAJB2 ECT2 EIF4EBP2 EXTL3 FOXL2 GABRA1 GALNT1 GAN GBX2 GFPT1 GNAI3 H3-3B HEATR5A HLA-DRB1 HLA-DRB5 HMGB1 HOXB5 HSP90AA1 HSPA2 ICAM1 KEAP1 MAGEB4 MARCHF2 MICB MYO5A NPEPPS NUP50 PHAX POU2F1 PRSS23 PSMC2 RACGAP1 RNF8 RPL13A RRP1B RUNX1 SACM1L SERPINA4 SERPINB5 SKIL SLC6A4 SLIT1 SMG1 SNW1 SNX5 SP1 SPAG9 SPIB STRN SUZ12 TLE3 TM9SF4 TMEM138 TNFAIP3 TPBG TRAFD1 TRPC4AP TRPV2 TXK TXNL1 UGT2A1 VEGFA WASF3 ZFYVE9 ZNF629 ZNF638
Column: 41598_2025_18567_MOESM7_ESM.xlsx-Sheet1-Unnamed_2

Genes (83): ABAT ADH5 AIRE AKT1 AKT2 BCL2 BRAF BRD2 CALM3 CASP5 CCN2 CCR6 CD44 CDC25B COL1A1 COL3A1 COL5A1 COL5A2 COX6B1 CTNND1 CYP2C9 DBT DDX6 DNMT3A DTNB EPB42 ERBB3 FHIT FSCN1 GLUL HK2 HNF4A HRAS IGF1R IGFBP5 IL10RB IL13RA1 ITGB1 ITGB4 JAG1 KCNJ3 KLF5 KLK10 KRAS LIMK1 MAPK1 MAPK7 MDM2 MMP13 MMP14 MMP2 MMP9 MT-CO2 MYO6 NFATC1 NFIC NFKB2 NFYB NOS1 NPR1 NUCB1 OAS3 OAZ1 PAPPA PDGFB PDGFRA PIK3R1 PPP2R2A PPP2R5E PTGS2 RPS19 RPS27 RREB1 SCN2B SDC1 SERPINE1 SMAD3 SMARCD2 SNX2 SP110 STAR TIMM8A XIAP
Column: 41598_2025_18567_MOESM7_ESM.xlsx-Sheet1-Unnamed_3

Genes (53): AKR7A2 ANKRD33B APOL6 ARC ARL8A C8orf58 CDKN1A CDS2 CENPO COMMD5 CPNE5 FAM241A FGF19 FIBCD1 FLYWCH1 FN3K G3BP1 GDE1 HLA-DOA IFNAR1 IP6K1 KCNH1 KDM6B KMT2B LDLR MAZ MEF2D NLGN2 NMNAT1 NTSR1 NUP42 PLEKHM1 POLR2E POU3F1 PPIC PTGES2 RGS12 RNF40 RPH3AL SDF4 SIPA1 SLC22A12 SNCG TBC1D25 TEX261 TOMM70 TRIM56 TUBB4A UBE2S UBQLN4 VDR ZNF426 ZNF488
Column: 41598_2025_18567_MOESM7_ESM.xlsx-Sheet1-Unnamed_4

Genes (83): ABL1 ADCYAP1 ARHGDIA AVPR1A BAK1 BCL2L2 BKGD BRMS1 C21orf58 CARD8 CCNT1 CDKN1B CDKN1C CLIC5 CTSA CYP1A2 DNAH17 DNAJC10 DSC3 EFEMP2 ENPP1 ERO1A F2RL3 FBXL3 FNBP1 FZD2 GRB2 HAS2 HAUS5 HNRNPA1 IFITM3 IL6R ITGB1 JARID2 KCNJ11 KCNK6 KLHDC10 LDOC1 LGSN LPP LRRTM2 LTAP1 MBD2 MPI MRPS16 MTMR3 NDUFAF3 NPHP3 NUDT3 NUP50 P2RX3 PABPC1 PARP1 PDE7A PDXK PIWIL1 POLR3F PRIM1 PRNP PRRC2C PTAFR RCOR1 RNF24 RPL15 RPL27A RRP15 RUNX2 SDC4 SEPTIN4 SLC1A7 SLC8A3 STAT2 TFAP2B TOMM40 TOR2A TRAPPC2 UFM1 UGDH UROS ZNF234 ZNF345 ZNF70 ZNRD2
Column: 41598_2025_18567_MOESM7_ESM.xlsx-Sheet1-Unnamed_5

Genes (82): ADAP2 ADCYAP1R1 AP3M2 ARF6 ARID1A ARL6IP6 ARSJ BTD CACNA2D3 CALM1 CBX6 CD2AP CD55 CDK13 CHD9 COLEC10 CRACD CREB1 CTBP1 DCAF17 DYNLL2 EDN1 EN2 EXO5 FAM3C FUS G6PC1 GNS GPR26 H1-0 HLF HPGD HSPA1B KANK2 MAGEL2 MAPK6 MAPK8 MAT1A MEAK7 MED23 MKI67 NAV2 NIPBL OLIG3 PCGF3 PHIP POF1B PPM1A PPP1R15B PTPRT RAN RANGAP1 RNMT RPS6KA5 RS1 SEMA3E SERBP1 SIGLEC10 SIVA1 SLC35G1 SLC71A1 SNRPB2 SOX7 SPPL3 ST8SIA4 SUB1 TMED5 TMLHE TPR TSPAN2 TXNL1 UNK UQCRFS1 VLDLR WNT7A YAE1 ZBTB44 ZNF23 ZNF415 ZNF667 ZNF695 ZNF83
Column: 41598_2025_18567_MOESM7_ESM.xlsx-Sheet1-Unnamed_6

Genes (82): ADAMTS20 ADSS2 AFF2 AP3B1 ARFGEF3 ARHGAP21 ARSJ AZIN1 B3GALT5 BCLAF1 BSG C1orf52 CAND1 CAPRIN1 CCDC93 CCNT2 CDH7 CEBPB CFAP263 CPA4 CRISPLD2 DUSP1 EPHA4 ERBB2 F2RL2 FAM89A GDNF GOLT1B GRPEL2 HLA-DRB1 HNRNPA1 KIF14 LMAN2 LMBR1 LNPK MAGEF1 MB21D2 MIEF1 NBPF3 NCAM2 NCKAP1L PDE3A PMAIP1 PNMA3 POLDIP2 RAB3GAP1 RAN RCAN1 RPL10 RPN2 RPS24 SEC16A SEC24A SH3TC2 SLC25A33 SLC41A2 SLC45A4 SRD5A1 ST13 STAMBP STYK1 SYAP1 SYNRG TAS2R30 TASOR TMCO1 TNPO1 TNRC6C TNS1 TPI1 TRIM66 UBE2Q1 UBXN2A VCAM1 VGLL4 WFDC6 XRRA1 YAF2 YTHDC1 YWHAZ ZNF747 ZNF99
Column: 41598_2025_18567_MOESM7_ESM.xlsx-Sheet1-Unnamed_7

Genes (83): ACSL4 ACVR2B ARHGDIA ATP5MC3 ATP6V1E1 ATRX AVPR1A BCL2 BMI1 BTC CASP2 CCNT2 CDH11 CDK2 CDKN1B CFL2 CRKL CYP1A1 DNAJB9 DNAJC3 DNMT3A DNMT3B DUSP1 E2F3 EDNRA EFNA1 ELAVL2 EP300 ETS1 FKBP5 FLNA FLT1 FN1 FOXO1 GATA4 GATA6 GLI3 GOT1 HFE HOXA5 HOXB5 IGF2 IKBKB ILF3 IRS1 JAG1 JUN KDR KLF9 KRAS LEPR LMNB1 LPAR1 M6PR MAPK7 MKNK2 MSN MT-ATP6 MYB MYLK NCAM1 NOS3 NOTCH1 NTF3 NTRK2 PAK2 PDPK1 PIN1 PKD1 PLCG1 PMAIP1 PRKCZ PTEN PTPN13 PTPN4 PTPRD PTPRZ1 RHOA RND3 RNF2 SEPTIN7 SERPINH1 XIAP
Column: 41598_2025_18567_MOESM7_ESM.xlsx-Sheet1-Unnamed_8

Genes (83): ABRAXAS1 ACTR1A APLN B4GALT1 BPNT1 CBS CDCA7 CDT1 CLK4 CPEB4 CPM DCAF7 DHODH DYRK1A EEIG2 EHHADH EIF3F ELP6 ERCC1 EXOSC2 FMC1 FOXH1 FZD6 GABPB1 GALNT2 GDE1 HAUS5 HNRNPDL HSPA12B ISCA2 KCNJ11 KCNK6 KIAA1328 KIF1C KLF6 KLHL15 KLHL21 LIMD1 LSM11 MED28 MKI67 MOB4 MT-CO1 MYO3A NINJ1 NKAP NKRF NPR1 NT5C1B NT5C2 PABPC4L PCCB PPP1R15B QRFPR RAB13 RAD51 RBMS2 RNF43 RPS6KB1 SEMA4C SLC38A7 SMC1A SNAPC3 SNX20 SOX11 STRIP2 STX16 TMEM59 TMX2 TTC28 UBXN7 UNC5B WNK1 YIPF6 YOD1 YTHDC1 ZDHHC18 ZNF154 ZNF277 ZNF394 ZNF556 ZNF561 ZNF70
Column: 41598_2025_18567_MOESM7_ESM.xlsx-Sheet1-Unnamed_9

Genes (83): ACTA1 ADH5 AHR AK4 AMD1 AMPD2 AP1S1 AQP6 ARCN1 ARID3A BACH1 CALU CCND1 CCNG1 CCNT2 CD59 CDC5L CDH18 CDKN1A CLDN4 CLTC COL6A1 COL8A1 COX10 COX6B1 CREBBP CRK CRX CRY2 CTPS1 CXCL8 CYP2B6 DHX15 DIAPH1 DNA2 DNAH9 DSP DTNB DUSP1 DVL3 E2F6 EDN1 EIF4A1 EIF4EBP2 EIF4G2 EN2 ENSA EPHA4 EZH2 FASLG FDPS FMO4 FPR1 FXN GABPB1 GATM GLO1 GLUL GNG5 GOLGA4 GPM6B GTF2I GTF3C1 H2BC5 HLA-C HMGA1 HMGB1 HNRNPC IGF1 IGF1R IL6R ITGA3 IVD KPNA5 LMNA LYN MXD1 NDST1 NR6A1 POLR3D RPSA RUNX1T1 XIAP
Column: 41598_2025_18567_MOESM7_ESM.xlsx-Sheet1-Unnamed_10

Genes (39): ANKS1A BTLA CCR6 CD46 CREBZF CTNNB1 DAZAP2 DENND4C DHX33 EMP1 GCFC2 GNL3L IGF1R INTU ITGB3BP KDELR1 LRRC1 MACC1 MKNK2 MLXIP MRPS25 MRS2 MYB ORAI2 PHAX REEP4 RPL11 SFXN1 SOD2 SRXN1 STXBP5L TCEANC2 TMEM138 TP53 UBN2 VMP1 WDR26 XIAP YRDC
Column: 41598_2025_18567_MOESM7_ESM.xlsx-Sheet1-Unnamed_11

Genes (83): ABCG2 ACHE ACSL4 ADCY1 AGO1 ALKBH4 AMD1 APBA1 ART4 ASF1A BRCA1 BRWD1 CALN1 CCNA2 CCNB1 CD226 CDKN1A CHAC1 CRTC1 CYP20A1 DAZAP2 DCAF17 DPF1 EIF2S3 ELOC EML4 FXR1 FZD6 GID4 GMNN GNB1 HOOK3 HOXC4 HS3ST3B1 HSPA1B IER3IP1 ILRUN IRAK4 KCNJ2 KDM5C KPNA1 LDLR LIFR MECP2 MTO1 MYC NUP50 OTUD3 PARP11 PEA15 PFAS PHF20L1 PLAGL2 PRAMEF1 PRDM15 PSMA2 PTCH1 PXN RAB18 RAB5B RB1 RBP2 RFXAP RRS1 SAP30 SETD5 SGK3 SH3TC2 SLC10A7 SLC25A32 SLC38A2 SMAD2 SOD2 SOX11 SOX4 STAG1 TJP1 TNRC6C TSPAN12 USP8 VMP1 WT1 ZNF711
Column: 41598_2025_18567_MOESM7_ESM.xlsx-Sheet1-Unnamed_12

Genes (83): ABL2 ACVR2B ADARB1 AHCY AMFR AP2M1 ATP8B1 ATXN1 BCAT1 BTG2 CAPN1 CAPN15 CAPZA1 CASP10 CD38 CDC25A CDK6 CLDN7 CLIP1 CNN2 COL4A1 CRY2 CXCL6 EPB41 EPRS1 ERCC1 ESR2 FANCA FAU FDFT1 FN1 FPGS FURIN GDNF GFPT1 GGT7 GPC1 GUK1 HMGN1 HMGN2 HNRNPA2B1 ITGA10 ITGA6 KCNMB1 KIF5A KLF9 LAMP2 LRPAP1 MAP3K3 MAPK8 MAX MICB MKKS MKNK2 MOBP MYO6 NCKAP1L NFYA NRF1 NRIP1 PABPN1 PLCL1 PSMG1 RPL22 RPS24 SKI SLC1A4 SLC2A5 SLC30A3 SLC7A5 SNTB2 SS18 STC2 THRA TMBIM6 TNPO1 TPI1 TRPC4 UBE2V1 UBTF UCK2 WEE1 ZNF207
Column: 41598_2025_18567_MOESM7_ESM.xlsx-Sheet1-Unnamed_13

Genes (82): ABCB7 ACADL AHR AP3S1 AQP6 AR ATF3 ATP6AP1 ATP6V1A ATXN3 BAK1 BCL9 BUB1 C3 CAMLG CAPNS1 CAPZB CCNE1 CCNF CD180 CD3D CDH6 CDH7 CHRNB2 COX6A1 COX6B1 CPM CRK CRKL CSNK1D CSTF1 CTNND1 CYP51A1 DHODH DNAH9 EFNA1 ETV3 EXTL3 FDPS FOLR1 FOSL2 FRK FUT2 GGCX GLUL GNAI3 GNG4 GNL1 GOLGA3 GP5 HDGF HEXA HINT1 HMGA1 HNRNPU HOXB6 IGF1 ITGA3 ITGB3 KCNK3 KMT2A LETM1 LIMK1 LLGL1 MATN3 MAZ MCM7 MLLT1 MYH11 MYH9 NDUFA7 NDUFS5 NONO NPR1 PCBP1 PIGR PIN1 POLR2E POLR3D SLC11A2 SMAD9 XIAP
Column: 41598_2025_18567_MOESM7_ESM.xlsx-Sheet1-Unnamed_14

Genes (56): ARSD BDP1 CEBPA CEBPG CEP126 CIAO1 CSNK2A1 DAZAP1 ERBB2 FAM20B FGF19 GDE1 GSKIP IARS1 IGF2BP1 ING5 KLF13 LRRC40 MAVS METTL8 MLXIP MRPS23 MTOR MYO9B NAA20 NCBP2 NLN NUP210 NXPE3 OLFML2A PCSK9 PIK3R3 PKMYT1 PLCXD2 PLXDC2 PPIC PRORP PTPDC1 QNG1 RBBP6 REPIN1 RPL35A RPL41 RTL8A SLC49A4 SRR SURF4 TFAP2A TFDP2 TMEM245 TOMM70 TP73 TRIM25 WT1 ZC3H7B ZNF875
Column: 41598_2025_18567_MOESM7_ESM.xlsx-Sheet1-Unnamed_15

Genes (77): ADCY7 ANG ANKRD33B APOL6 AQP3 ARAP1 ATP2A2 ATXN1 BACE2 BIVM CAMKV CBX2 CBX6 CDK16 CDK9 CMPK1 CNP COG6 COX6C CPEB4 CRCP CTC1 CYP2C19 DAB2 DUSP4 E2F3 ESR1 FAM107A FBXO47 FRMD8 GDPD5 GK5 GPR45 H4C3 HDAC1 HNRNPF HPR HSD17B12 KCTD10 KIF3B KY LHFPL2 LRRC58 LSM4 MAP3K20 MAPT MARCHF9 MRPL18 MTFR1L NDUFV3 NRIP3 NUCLEOLIN NUFIP2 NXPE3 OCIAD1 PAPLN PARP1 PEA15 PHLDA3 PIN1 PLK1 POLR3G PPP1R8 PRDM1 PTGS1 RAB1B RAB8A REL RGS6 STAT3 TRIM67 UHMK1 XKR7 ZNF285 ZNF354B ZNF551 ZNF566
Column: 41598_2025_18567_MOESM7_ESM.xlsx-Sheet1-Unnamed_16

Genes (82): ADCY9 ADM ALKBH5 AMD1 ARL8B BBX BUB3 C11orf24 CDK13 CDV3 CERS2 CHD4 CHRM2 CORO2A CREB5 DCAF16 DDAH1 DLC1 DSTYK DYNLL1 FAM20B FCGR2A FZR1 GANAB GAPDH H2AC11 H2AC8 H3C7 HOXD9 INSIG1 KCNK5 KIF1C KITLG LIMA1 LOXL2 LSAMP LUC7L2 MGAT5 MMP2 MTHFD1L PAX1 PER2 PIK3C3 PLEKHM1 POU2F2 PSMB9 PSPC1 PTBP3 RAPGEF2 RECK RGL2 RPA1 RPS27 SEPTIN6 SERTAD3 SH3BP2 SLC35B3 SLC7A2 SLC7A5 SNAPC3 SOX12 SPOUT1 SRSF2 STK24 STX16 TBC1D4 TCERG1 TMED7 TPM3 TRIM38 TRPC5 UBE4A UBE4B UROS ZBTB35 ZMIZ1 ZNF117 ZNF195 ZNF208 ZNF415 ZNF507 ZNF83
Column: 41598_2025_18567_MOESM7_ESM.xlsx-Sheet1-Unnamed_17

Genes (82): ABAT ACVR1B ADH5 AGPS AKAP11 ALDH18A1 ANK1 AP1M1 APP ARID3B ATP6V1E1 BBS9 BCL2L1 CALM3 CASP5 CBFA2T3 CCND1 CCND2 CERS2 CGGBP1 CHTF8 CNBP CNNM2 CPS1 CTDSPL2 CYP11A1 DCAF8 DDX20 DNAJC10 DR1 DYRK3 EIF4H ERH ESR1 EXT2 GRID1 HMGA1 HNRNPA2B1 HNRNPF ID4 ITGA8 JADE3 KLHL20 LETM1 LIPC LMNB1 LPP MAP3K7 MCTS1 MDM4 MLF2 OTUD4 PFAS PHEX PIK3C3 PLAG1 PLCB3 PNN POLE3 PRKAG1 PSMA5 PTCH2 RAB11FIP2 RAPGEF1 SCAMP2 SEMA5A SENP3 SLC2A4 SOCS1 SRSF1 ST8SIA3 STK4 TMED7 TNFAIP3 TXNIP WRN YARS1 ZFP36L1 ZNF12 ZNF138 ZNF239 ZNF460
Column: 41598_2025_18567_MOESM7_ESM.xlsx-Sheet1-Unnamed_18

Genes (82): ACOX1 ARL6IP4 C21orf91 C8A CBX5 CCDC59 CD2AP CDC25B CEP162 CEP97 CHMP3 CLASP1 CLPB COLEC10 DCTN5 DGAT1 EI24 EIF4EBP2 ENPP2 FBRS FJX1 FOS GLRX3 GNAI3 GPC4 GPSM2 GRINA GSK3B HES4 ING4 IPPK ITGA5 KCNN1 KPNA1 LMNB1 LRRC27 MAPKBP1 MLXIP MRPL41 MS4A1 NAA40 NCS1 NUCKS1 PHACTR4 PPIB PPP1R16B QPCTL RAB11FIP1 RBM4B REL RETSAT RIMS2 RINT1 RPS24 SLC29A2 SLC7A5 SLC7A7 SLC9A8 SLU7 STX16 STX3 SURF2 TARS1 TIAL1 TMEM237 TMEM74B TNRC18 TRAM2 TSC22D2 TUBB2A TYRO3 UBE2G2 UBE2V1 URM1 VHL VPS52 WDR26 XPC ZBTB5 ZBTB7B ZC3H4 ZNF45
Column: 41598_2025_18567_MOESM7_ESM.xlsx-Sheet1-Unnamed_19

Genes (31): ABI2 BCL2 CLNS1A CYP20A1 DDIT4 DHX33 ELOVL5 INCENP LARP1 MUCL3 NFIX PARVA PNKD PRKAR1A PRMT7 RACGAP1 RSPO1 SHOX2 SKAP2 SLC23A3 SLC38A9 SLC7A5 SNX8 SP2 SPRY2 STARD5 TMEM231 TPM4 TVP23C ZNF367 ZWINT
Column: 41598_2025_18567_MOESM7_ESM.xlsx-Sheet1-Unnamed_20

Genes (83): AKT2 AMFR AQP4 BCL2 BMP1 CALM3 CALU CASP8 CCNA2 CCND2 CCNT2 CDC42 CDK6 COL10A1 COL15A1 COL1A1 COL2A1 COL3A1 COL4A1 COL4A2 COL4A5 COL4A6 COL5A1 COL5A2 COL6A3 COL7A1 CRYBG1 DDX6 DNMT1 DNMT3A DNMT3B DSC2 DUSP2 ELAVL1 EMP1 ENTPD1 EPHX2 EREG ESR1 FBN1 FGA FGB FGG FOS FRK GATA3 GRN GSK3B HDGF HMGCR ID3 IFNG IFRD1 IMPDH1 INSIG1 ITGA6 ITGB1 LAMA2 LAMC1 LAMC2 LASP1 LIMS1 LOX LOXL2 LRP6 MAZ MCL1 MDM2 MEN1 MKI67 MMP15 MMP2 MMP9 MXD1 MYC MYCN NASP NEDD9 NID1 NOTCH2 PDGFA SERPINH1 SLC29A2
Column: 41598_2025_18567_MOESM7_ESM.xlsx-Sheet1-Unnamed_21

Genes (83): ACTC1 APLP2 ARCN1 ARF1 ARF3 ARID3A ATM ATP2A2 ATP6V1C1 B4GALT1 BCL9 BIRC5 BLMH C1QBP CAMK2D CAPZA1 CASP3 CCN2 CCND2 CCNF CDC42 CDH1 CELSR3 CFL2 CHD1 CPOX CREM CSF1 CSNK1E CTSC DDB1 DDOST DHX8 DNMT1 DPYSL2 E2F3 ECT2 EEF1A1 EIF2S1 EIF2S3 ENTPD1 EP300 EPB41 ETS1 FANCF FASN FOXA1 FOXG1 FOXN2 FOXO3 FUCA1 GAB1 GALNT1 GCLC GDI2 GNAI2 GOLGA1 GTF2E2 HMGA1 HMGN2 HNRNPA2B1 HNRNPC HNRNPK HNRNPU HPRT1 HSP90AA1 HSPA4 HUS1 IDH1 IFNAR2 IL11 IL1A IREB2 ITGA4 ITGB3 JAK1 JUP KIF5B PRDM1 RUNX2 SERPINC1 TRIM23 ZFP36L1
Column: 41598_2025_18567_MOESM7_ESM.xlsx-Sheet1-Unnamed_22

Genes (83): ACTC1 AP2A1 APLP2 ARF1 ARID3A ATM ATP2A2 ATP5F1C B4GALT1 BCL2 BCL6 BCL9 C1QBP CASP3 CAT CCNF CELSR3 CHAT CHD1 CREM CSF1 DNMT1 EIF2B1 EIF2S1 ENTPD1 EPB41 ERG EYA3 FANCF FOXA1 FOXG1 FOXN2 FRZB FUCA1 GAB1 GALNT1 GCLC GNAI2 GNAZ GOLGA1 GTF2E2 HMGN2 HOXA1 IFNAR2 IL1A IMPDH2 IREB2 JAK1 KIF11 KIF5B LCP1 LDLR LIFR MBNL1 MFAP3 MTR MYBL2 MYO1E NAP1L1 NOTCH1 OPHN1 PARP1 PAWR PCNT PDGFRB PGGT1B PGM3 PIK3C2B PIP4K2A PLAGL2 PLSCR1 PLXNA1 PNN POLRMT PPP1R12A PPP1R12B PRDM1 RUNX2 SERPINC1 SERPINE1 SMAD1 TRIM23 ZFP36L1
Column: 41598_2025_18567_MOESM7_ESM.xlsx-Sheet1-Unnamed_23

Genes (83): ABCB7 ABLIM1 ACACB ACVR1 AGTR2 ALCAM ALDH3B2 ALPI APBA2 APBB1 APBB2 APLP2 ARID3A ATP7A BAX BIK BMP3 BPGM CCKBR CCNA2 CCNC CCT6A CDKN1A CDKN1B CEBPG CIDEA CLCN3 COX7A2 CPA3 CRISP1 CSF1 CSNK2A1 CYBB DCK DDX6 DLG2 DLX6 DNMT1 DPT DSG1 EPB41 EYA4 FCAR FLOT2 FXYD2 GADD45A GAS1 GDF9 GDNF GFRA1 GLI3 GNAI2 H2AZ1 HCCS HLA-A HLA-C HLA-G HMGB1 HMGB3 HMOX1 HSP90AA1 IGFBP5 IGSF1 IL13RA2 INHBA ITGA5 ITGB8 JARID2 KCNJ16 KCNJ6 KCNQ2 KLF6 KLRC1 KPNA4 LAMC2 LDLR LHCGR LIPC LNPEP LOXL1 LPL RUNX3 STS
Column: 41598_2025_18567_MOESM7_ESM.xlsx-Sheet1-Unnamed_24

Genes (83): ABHD5 ACAD8 ALDH6A1 ANKMY1 APBB2 ARFGEF1 ARHGAP11A ARL5A ATP5MC1 BZW1 CALR CCAR1 CD36 CDC14B CEBPB CES2 CLPP CLU CPM CTNNBL1 DARS2 DSTYK EHHADH EIF3F ERBB2 FKBP14 FUS GIPC1 GNL3 GPS1 IDE INKA2 KCNJ6 KCNK6 KLHL21 KLHL3 LIMD1 LRIF1 MAPK8IP3 MEF2D NDUFV3 NECAP1 NPR1 NT5C2 NTMT1 NXPH3 OLR1 PCLAF PCYOX1 PDE4C PEX11A PHC2 PHLDA3 PKM POLR2D RAB6B RBBP6 RFWD3 RNF20 RPL28 RSL1D1 SCD SEC63 SLC35E2B SLC35F6 SRGN SRSF7 ST13 STX4 SUPT16H TACR2 TBC1D13 TELO2 THOC5 TMEM59 TNFRSF13B TRAF1 TRIOBP UBA1 UTP6 YOD1 ZNF277 ZNF646
Column: 41598_2025_18567_MOESM7_ESM.xlsx-Sheet1-Unnamed_25

Genes (50): ABCF2 ACTR1A ARSD BMI1 C2orf72 CDH1 CMIP CNIH1 CXCL10 CYP1B1 E2F3 EFHB EID2 FEM1B GTF2E1 HIF1A HPS4 HSP90AA1 KCNE4 KDELR2 MDM2 MOG MTAP NAA20 NUDT3 OR7D2 PKIA POLR2F POLR3K PSMB9 PTEN PXMP4 RBM8A SC5D SLC11A2 SLC35F6 SYNCRIP TM4SF19 TMEM50B TPM3 TRAF1 TUBD1 YOD1 YWHAE YY2 ZC3H12C ZNF525 ZNF621 ZNF703 ZYG11B
Column: 41598_2025_18567_MOESM7_ESM.xlsx-Sheet1-Unnamed_26

Genes (83): ACSL4 ADAM12 ARHGDIA ATP5MC3 ATP6V1E1 AVPR1A BAP1 BCL2 BMI1 BTC CASP2 CCNT2 CDKN1B CREB1 CRKL CYP1A1 DNAJB9 DNMT1 DNMT3A DNMT3B E2F3 ELOC EP300 ETS1 ETV5 EZH2 FKBP5 FLT1 FN1 FOXG1 FSCN1 GATA4 GATA6 GOT1 HFE HOXB5 IGF2 IKBKB IRS1 JUN KDR KRAS LDHA LMNB1 LOX M6PR MAPK7 MKNK2 MLLT10 MSN MYB NOTCH1 PAK2 PDPK1 PIN1 PKD1 PLCG1 PMAIP1 PTPN12 PTPN4 PTPRD RAB3B RERE RHOA RND3 RNF2 SEPTIN7 SERPINH1 SHC1 SHOC2 SHOX2 SMAD2 SP1 SUPV3L1 TCF7L2 TPD52L1 TUBB2A UBE2D1 VEGFA WNT1 XIAP YEATS4 ZEB1
Column: 41598_2025_18567_MOESM7_ESM.xlsx-Sheet1-Unnamed_27

Genes (83): ABCA1 ACADSB ACOX1 ACVR1B ADAR ADD1 ADH5 AFP ALDH9A1 AP1G1 AP2B1 APC APLP2 APOH APP ARCN1 ARHGAP1 ARL1 ATP1B3 ATP2B1 B2M BCL2L2 BMP2 BMP8B BMPR2 BNIP2 CAPZA2 CASP2 CASP7 CASP8 CAV1 CCND1 CCND2 CD28 CD34 CD47 CDC42 CDKN1A CFL2 CLTC COX6B1 CPOX CPS1 CPT1A CREB1 CRK CRY2 CSNK1A1 CTSS CYB5A CYBB CYLD DAB2 DDX5 DHODH DPYSL2 DSPP DUSP2 DYNC1LI2 E2F1 E2F2 E2F3 E2F5 EEF1A1 EIF2S1 EIF4A2 EIF4G2 ELAVL2 ELK3 ELK4 EPHA4 EREG ESR2 FAS GPR183 GRK3 KLF6 NR2F6 RHOC RUNX1T1 RUNX3 SLC25A5 XIAP
Column: 41598_2025_18567_MOESM7_ESM.xlsx-Sheet1-Unnamed_28

Genes (83): ABCD1 ACTN4 ACY1 ADCY6 ADSS2 ALK ATXN1 BCL2 BDNF CASP2 CCL22 CCND1 CCND2 CCNG1 CDKN1A CHML CPE CSNK1D CTSB DDIT3 DYNC1H1 ECT2 EEF1A1 EFNB2 EIF4EBP2 EIF4G1 FLII FOXO1 FOXO3 GABRB1 GAPDH GDNF GSK3B GTF2A1 HMGCS1 HNRNPA1 HOXA5 HOXA9 HTR1B IARS1 IGF1R ITPR3 KDM5A KRAS LOX MAP3K3 MED1 MGST1 MITF NFIC NOTCH2 NPTX1 PFKFB3 PFN1 PGAM1 PGK1 PMS2 PODXL PON2 PPP1R11 PPP1R12A PRKAR1A PRKCE PTPN9 RAB5B RAD51 RASA1 RELA RGS2 RLF RPS23 RPS29 SCARB1 SERPINH1 SLC1A1 SLC6A6 SNAI2 SOX5 SUPT4H1 SYCP1 XIAP ZEB1 ZFP36L1
Column: 41598_2025_18567_MOESM7_ESM.xlsx-Sheet1-Unnamed_29

Genes (83): AAMP AANAT ABCF1 ACY1 ARF3 ARHGDIA ASNS AUH BMI1 CAPNS1 CAPZA1 CCNB1 CCND1 CCR6 CLN8 CR1 CS CSNK1D CSNK2A1 CTSB DAP DBT DMWD DOCK1 DTYMK EGR1 EIF4A2 EIF4EBP2 FAT2 FEN1 FNTB FOXK2 FOXN2 FOXO1 GAS1 GATA6 GLO1 GLUL GNG5 GP2 GSK3B GSPT1 GSR H3-3B HARS1 HCFC1 HINT1 HLA-A HNRNPL HNRNPM HOXA5 HSP90AA1 HSPA1B IDH2 IGF1R INSIG1 ITGA5 ITGB1 ITPKB KAT2A KCNS2 KIF2A KIF5C KLRD1 KRAS LRP6 MAP3K3 MCM4 MDM4 MSH2 MYO10 NEO1 NEUROD2 NFIL3 NOTCH2 NR3C1 P4HB PDE8A SLC31A1 SMAD4 TRIM37 XIAP ZFP36L1
Column: 41598_2025_18567_MOESM7_ESM.xlsx-Sheet1-Unnamed_30

Genes (83): A1CF ACTR2 ADAMTS9 AFTPH ANAPC1 ARF6 ARL4D ATOX1 ATP10D BDP1 BRD3 CDK6 CHMP1B CHST15 CLCN3 CLIC1 CLN8 CREBL2 CTNNB1 DLX4 DNAJB4 DYNC1LI2 E2F3 ENAH ENDOU EPC2 ESD FAM3C FEM1C FNBP1 FSTL4 GABRB1 GFPT1 GPR137B HEMK2 HEY2 HMGB2 HNRNPA1 HNRNPC HNRNPR INCENP INTS8 ITGB1 KBTBD2 KIF23 KMT2A LAMA2 MYCBP N4BP2 NAMPT NDUFA12 NRF1 PAQR5 PHACTR2 PLEK PROM1 PURA RAB5C RAC1 RNF213 RPRD2 SCO2 SLC71A1 SMYD2 SNRPD1 SOD2 SPTLC2 SRSF1 TARDBP TFDP2 TFIP11 TRIM17 WNT5A XYLB ZNF107 ZNF117 ZNF138 ZNF208 ZNF254 ZNF267 ZNF281 ZNF451 ZNF99
Column: 41598_2025_18567_MOESM7_ESM.xlsx-Sheet1-Unnamed_31

Genes (82): ABI2 ACOX1 ADRM1 ALOX15 ANKFY1 ANP32B APEX1 ARHGDIA ARMCX6 BCL7A BFAR C11orf58 CAPZA2 CASKIN2 CCND1 CDKN1A CERT1 CNNM4 CRCP CSNK1E CYP4A11 DIAPH1 ELN FOSL1 FZD6 FZR1 GCN1 H1-4 H2AC11 H2AC18 H2AC20 H2AC7 H2AC8 H2BC21 H3-4 H3C10 H3C2 HIC2 INMT ITGA2 KMT2A KPNA6 LLGL1 MAFK MAPK6 MNT NFIC NFIX NUCB1 NUP62 OGDH PABPN1 PACSIN1 PCNP PHF19 PLEC PLEKHG3 PMPCA PPP1R15A PTMA PTPN1 PTPN9 RAB5B RHOF RNF121 RNPS1 SECISBP2L SETD5 SLC35H1 SNAPIN TAOK1 TIMP1 TM4SF1 TOB2 TPM3 TRAF6 UBTF ULK1 ULK2 VDR VEGFA ZNF107
Column: 41598_2025_18567_MOESM7_ESM.xlsx-Sheet1-Unnamed_32

Genes (10): AKT1S1 ATXN2 CAMK4 KDM6B NCS1 NF2 PIGA PPAN-P2RY11 SLC66A2 UBQLN4
Column: 41598_2025_18567_MOESM7_ESM.xlsx-Sheet1-Unnamed_33

Genes (83): ABHD2 ACVR2B AKT1 ALDOA ATF4 ATP6V1F BACH1 BCAR3 BCL2 BRAP BUB1 CACNB3 CALM1 CALM3 CD8A CDK5R1 CDKN1B CHD2 CKB CTPS1 DFFA ETS2 FAS FMO4 FOS GATA6 GFI1 GNL1 GPS1 H2BC5 HERC2 HMGA1 HMGA2 HOXA10 HOXA5 HOXA9 HOXB7 HOXB8 HOXC8 HSD17B10 HSPA4L HTR1D IARS1 IGF2BP1 IGF2BP3 KCNJ2 KMT2D LAMB2 LHX2 MAP3K2 MAPK1 MAT2A MBD4 MEIS1 MFHAS1 MSH6 MT-ATP6 MT-CO3 MT-ND5 MTOR MYC NAP1L1 NR6A1 NUP155 PBX1 PIK3CG POLR2D PPARA PRKACA RACK1 RDX REEP5 RGL2 RTL8C SLC23A2 SP100 SRP9 SUOX TGFBR2 TGFBR3 TLE3 TRPC3 TSPAN3
Column: 41598_2025_18567_MOESM7_ESM.xlsx-Sheet1-Unnamed_34

Genes (83): AFF1 AP2B1 AR ARF1 ARID1A ATP2A2 ATP5F1A CASR CCNT1 CDK1 CNBP CXCL12 CYP27B1 DMD DOCK1 E2F2 EFNB1 ETS1 FLNA FOXC1 FOXD4 FOXO3 FRK FZD3 GLI2 GTF2E1 GYG1 HOXA7 HOXC13 HOXD3 ICAM1 IL5RA ILF2 ITGA5 JARID2 KLHL27 MAGEA12 MAGEA3 MAGEA6 MCM2 MET MLH1 MMP16 MYO1D NF2 NFE2L1 NFIC NPM1 PARP1 PEX19 PLAGL2 PPP2R2A PRKCE PTPRJ RAB27A RAB5B RANGAP1 RASA1 RDX RET RHOA RPA1 RPL12 RPL27A RPL35A RPL37A RPS4Y1 RPS7 SDC4 SELE SFN SLC1A2 SMAD4 SOX4 SP1 SRC STMN1 TAPBP TBXA2R TIAM1 XRCC5 YWHAE YY1
Column: 41598_2025_18567_MOESM7_ESM.xlsx-Sheet1-Unnamed_35

Genes (83): ABCF1 ABL1 ACACA ACP3 ACTA1 ACTB ACTG1 ACTN4 ACVR1 ADCY1 ADH5 AGL AHR AK4 AKT2 ALDH7A1 AMD1 AMPH AP1S1 APRT AQP6 AR ARCN1 ASIC1 ASPA ATOX1 ATP1A1 ATP2A2 ATP6V0A1 AUP1 BACH1 BCAT1 BCL7A BFSP1 BGLAP BIRC5 BMP7 BNIP3L CA12 CALU CAPG CBFB CCNA2 CCNB1 CCND1 CCND2 CCND3 CCNF CCNG1 CCNT2 CD151 CD59 CD81 CDC25A CDC34 CDK6 CDKN1A CDKN1B CENPB CHD1 CHD3 CHD4 CKB CKS2 COL3A1 COL8A1 COX6B1 COX7B CRKL CRX CRY2 CS CSNK1D CSNK2A1 ENTPD6 GET3 JAG1 POLR3D PRDM1 RHOB RHOG SLC25A4 VPS51
Column: 41598_2025_18567_MOESM7_ESM.xlsx-Sheet1-Unnamed_36

Genes (83): ACTA1 ACTB ACVR1B ADH5 ADSL AHR AK4 ALDH7A1 AMD1 AMPD2 AOC2 AP1S1 APP AQP6 ARG2 ARID3A ATP2A2 ATP2B1 ATP6V1B2 BACH1 BCAT1 BCL2 BMPR1B BNIP3L BPTF CALU CAMK2D CASP3 CASP8 CASP9 CCND1 CCND2 CCNG1 CCNT2 CCR7 CD55 CD59 CDC25B CDC34 CDK6 CDKN1A CFL2 COL8A1 COX6B1 CRX CRY2 CS CSNK2A1 CTPS1 DHX9 DNA2 DNAH9 DSC3 DUSP1 DVL3 E2F1 E2F2 E2F6 EDN1 EEF2 EGFR EGR3 EIF4G2 EPHA4 ERN1 EWSR1 EZH2 F2R FARSA FMO4 FPR1 FXN GABPB1 GATM GLO1 GLUL GNG5 GOLGA4 NR6A1 PARP1 POLR3D PRDM1 ZFP36L1
Column: 41598_2025_18567_MOESM7_ESM.xlsx-Sheet1-Unnamed_37

Genes (83): ABAT ABCA3 ABCA4 ACACA ACR ACVR1 ACVR2B ADAM8 ADCY6 ADCY7 ADGRB3 ADH6 ADH7 AGRP ALDH2 ALDOA ALDOC AMELY AMHR2 AMPD3 AMT AMY1B AMY1C ANG ANK2 ANXA1 ANXA11 APAF1 APBB1 APBB2 APLP1 APOC1 APOH AQP5 AREG ARHGAP5 ARRB1 ARSA ARSF ART3 ASAH1 ASCL2 ASGR1 ASIP ASTN1 ATOH1 ATP1B2 ATP2B4 ATP6V0A1 ATP7A AVP AVPR1B BAAT BCHE BCL2A1 BCL2L2 BCL6 BCL7A BIK BIN1 BIRC5 BMAL1 BMP1 BMP2 BNC1 BRCA1 C1QA C1S C2 C5AR1 C8A C8G CFB DST KLF9 KLK3 MRPL49 NKX3-2 OPN1SW PARP1 RHOB SERPINA3 SERPING1
Column: 41598_2025_18567_MOESM7_ESM.xlsx-Sheet1-Unnamed_38

Genes (82): ABLIM1 ADAM17 AKAP17A ALCAM APLN APLP2 ARID3A B4GALT5 BMP3 CCKBR CCNA2 CCND1 CCT6A CD151 CDKN1A CDKN1B CEBPG CLOCK CNOT4 CSF1 CSNK2A1 DDX6 DNMT1 ECHS1 EMP1 FGF2 FGFR3 FURIN FXR1 FZD5 GAS1 GPRC5A HCCS HLA-A HLA-C HLA-G HSP90AA1 HSP90B1 IGF1R IGFBP5 IRS1 ITGA5 ITGB8 JARID2 KIAA0232 KIF2C KLF4 KLF6 KPNA4 KRAS LDLR LNPEP MAFB MAP3K9 MLEC MXD1 NDRG1 NPTX1 NRP1 OVOL1 PHACTR2 PIK3R3 PPARD PTEN RPS6KA4 S1PR2 SECISBP2L SETDB1 SH3PXD2A SLC12A7 SORD SOS2 STX16 STX6 TACC3 TGFA TXNIP UBE2D3 WASL WNT1 WNT2B YWHAB
Column: 41598_2025_18567_MOESM7_ESM.xlsx-Sheet1-Unnamed_39

Genes (80): AATF ACP1 ANKRD52 AZIN2 CABIN1 CCNE1 CECR2 CYP4V2 DENND4B EFNA3 EIF3B EMB FBXO5 FKBP15 FRK FXR1 GLMN GOLM2 GRM3 HADH HIF1A HNRNPUL1 IFNLR1 IKBKB IL12RB2 INTU IREB2 KBTBD2 KCNJ6 KLRD1 KRTAP5-6 KY LIN28B MAP1B MBTD1 MCL1 MED13 MEGF9 MLEC MLH3 MRPS21 NDE1 NTRK3 PDCL PIM3 PLEKHA2 POTED PSMF1 PUM1 PURB RBM43 RNF125 RNF4 RPUSD4 RYBP SAE1 SAP30BP SEPTIN8 SETD7 SFT2D2 SH3BP5 SLC6A6 SPRYD7 STXBP4 TBC1D19 TCOF1 TNPO1 TSKU TWIST1 UHMK1 USP36 UTP25 WNK3 YWHAQ ZBTB24 ZBTB38 ZNF711 ZNF736 ZNF763 ZNF772
Column: 41598_2025_18567_MOESM7_ESM.xlsx-Sheet1-Unnamed_40

Paper: PMC12501061
